Paper: PMC5940770 (part 48 of 49)
Gene lists read by software from the paper's tables and supplementary files (Rummagene). Names were converted to human gene symbols, whatever the organism studied; row order is not kept.

Column: 41598_2018_25357_MOESM4_ESM.xlsx-Pathway_database-Unnamed_1473
Caption: we queried the induced DE genes in the MSigDB database32. Nine of the top 1**5**  Supplementary table 5
Genes (5): TACR1 SPINK5 PTPRN PLIN3 TFAP2A

Column: 41598_2018_25357_MOESM4_ESM.xlsx-Pathway_database-Unnamed_1474
Caption: we queried the induced DE genes in the MSigDB database32. Nine of the top 1**5**  Supplementary table 5
Genes (5): TACR2 PLK1 SPINT2 PTPRN2 TFAP2B

Column: 41598_2018_25357_MOESM4_ESM.xlsx-Pathway_database-Unnamed_1475
Caption: we queried the induced DE genes in the MSigDB database32. Nine of the top 1**5**  Supplementary table 5
Genes (5): PTPRO TFAP2C PLOD2 SPN TACR3

Column: 41598_2018_25357_MOESM4_ESM.xlsx-Pathway_database-Unnamed_1476
Caption: we queried the induced DE genes in the MSigDB database32. Nine of the top 1**5**  Supplementary table 5
Genes (5): SRCIN1 PTPRS TFAP4 PLOD3 TACSTD2

Column: 41598_2018_25357_MOESM4_ESM.xlsx-Pathway_database-Unnamed_1477
Caption: we queried the induced DE genes in the MSigDB database32. Nine of the top 1**5**  Supplementary table 5
Genes (5): PLP2 PTPRT TANK TFB2M SREBF1

Column: 41598_2018_25357_MOESM4_ESM.xlsx-Pathway_database-Unnamed_1478
Caption: we queried the induced DE genes in the MSigDB database32. Nine of the top 1**5**  Supplementary table 5
Genes (5): PMAIP1 SRP9 PTPRU TAOK2 TFCP2

Column: 41598_2018_25357_MOESM4_ESM.xlsx-Pathway_database-Unnamed_1479
Caption: we queried the induced DE genes in the MSigDB database32. Nine of the top 1**5**  Supplementary table 5
Genes (5): PTPRZ1 PML TAOK3 SRPRA TFDP1

Column: 41598_2018_25357_MOESM4_ESM.xlsx-Pathway_database-Unnamed_1480
Caption: we queried the induced DE genes in the MSigDB database32. Nine of the top 1**5**  Supplementary table 5
Genes (5): SSPN TAS2R1 CAVIN1 PMPCA TGFB1

Column: 41598_2018_25357_MOESM4_ESM.xlsx-Pathway_database-Unnamed_1481
Caption: we queried the induced DE genes in the MSigDB database32. Nine of the top 1**5**  Supplementary table 5
Genes (5): PMVK SSR1 TGFB1I1 TAS2R3 PVR

Column: 41598_2018_25357_MOESM4_ESM.xlsx-Pathway_database-Unnamed_1482
Caption: we queried the induced DE genes in the MSigDB database32. Nine of the top 1**5**  Supplementary table 5
Genes (5): TGFBR1 TAS2R4 PNMA1 SSR2 NECTIN1

Column: 41598_2018_25357_MOESM4_ESM.xlsx-Pathway_database-Unnamed_1483
Caption: we queried the induced DE genes in the MSigDB database32. Nine of the top 1**5**  Supplementary table 5
Genes (5): PNMA6A NECTIN2 TGIF1 SSTR1 TAS2R5

Column: 41598_2018_25357_MOESM4_ESM.xlsx-Pathway_database-Unnamed_1484
Caption: we queried the induced DE genes in the MSigDB database32. Nine of the top 1**5**  Supplementary table 5
Genes (5): TGM3 NECTIN3 TAX1BP3 SSTR2 PNPLA8

Column: 41598_2018_25357_MOESM4_ESM.xlsx-Pathway_database-Unnamed_1485
Caption: we queried the induced DE genes in the MSigDB database32. Nine of the top 1**5**  Supplementary table 5
Genes (5): PXMP4 TGM5 SSTR3 POLB TBK1

Column: 41598_2018_25357_MOESM4_ESM.xlsx-Pathway_database-Unnamed_1486
Caption: we queried the induced DE genes in the MSigDB database32. Nine of the top 1**5**  Supplementary table 5
Genes (5): THG1L TBL1X QSOX1 SSTR4 POLG

Column: 41598_2018_25357_MOESM4_ESM.xlsx-Pathway_database-Unnamed_1487
Caption: we queried the induced DE genes in the MSigDB database32. Nine of the top 1**5**  Supplementary table 5
Genes (5): THRA POLG2 TBL3 RAB11FIP5 SSTR5

Column: 41598_2018_25357_MOESM4_ESM.xlsx-Pathway_database-Unnamed_1488
Caption: we queried the induced DE genes in the MSigDB database32. Nine of the top 1**5**  Supplementary table 5
Genes (5): ST14 TBXA2R THRAP3 POLRMT RAB13

Column: 41598_2018_25357_MOESM4_ESM.xlsx-Pathway_database-Unnamed_1489
Caption: we queried the induced DE genes in the MSigDB database32. Nine of the top 1**5**  Supplementary table 5
Genes (5): TIAL1 ST3GAL5 RAB14 POMT1 TCF7L2

Column: 41598_2018_25357_MOESM4_ESM.xlsx-Pathway_database-Unnamed_1490
Caption: we queried the induced DE genes in the MSigDB database32. Nine of the top 1**5**  Supplementary table 5
Genes (5): ST3GAL6 RAB22A CRIPTO TIMM50 POR

Column: 41598_2018_25357_MOESM4_ESM.xlsx-Pathway_database-Unnamed_1491
Caption: we queried the induced DE genes in the MSigDB database32. Nine of the top 1**5**  Supplementary table 5
Genes (5): ST6GALNAC6 TDP2 RAB26 TINF2 PPA1

Column: 41598_2018_25357_MOESM4_ESM.xlsx-Pathway_database-Unnamed_1492
Caption: we queried the induced DE genes in the MSigDB database32. Nine of the top 1**5**  Supplementary table 5
Genes (5): TIPIN ST8SIA1 RAB35 PPFIA1 TEK

Column: 41598_2018_25357_MOESM4_ESM.xlsx-Pathway_database-Unnamed_1493
Caption: we queried the induced DE genes in the MSigDB database32. Nine of the top 1**5**  Supplementary table 5
Genes (5): TLK1 STAB1 TFG RAB5B PPFIA2

Column: 41598_2018_25357_MOESM4_ESM.xlsx-Pathway_database-Unnamed_1494
Caption: we queried the induced DE genes in the MSigDB database32. Nine of the top 1**5**  Supplementary table 5
Genes (5): TGFA TLK2 STAB2 RAC3 PPIA

Column: 41598_2018_25357_MOESM4_ESM.xlsx-Pathway_database-Unnamed_1495
Caption: we queried the induced DE genes in the MSigDB database32. Nine of the top 1**5**  Supplementary table 5
Genes (5): PPIB STBD1 TGFB1 TM4SF4 RAE1

Column: 41598_2018_25357_MOESM4_ESM.xlsx-Pathway_database-Unnamed_1496
Caption: we queried the induced DE genes in the MSigDB database32. Nine of the top 1**5**  Supplementary table 5
Genes (5): TM4SF5 TGFB3 PPIC STEAP1 RAF1

Column: 41598_2018_25357_MOESM4_ESM.xlsx-Pathway_database-Unnamed_1497
Caption: we queried the induced DE genes in the MSigDB database32. Nine of the top 1**5**  Supplementary table 5
Genes (5): PPOX RALBP1 TMF1 TGFBR1 STEAP2

Column: 41598_2018_25357_MOESM4_ESM.xlsx-Pathway_database-Unnamed_1498
Caption: we queried the induced DE genes in the MSigDB database32. Nine of the top 1**5**  Supplementary table 5
Genes (5): PPP1R13B TGFBR3 RAMP1 TNF STIM1

Column: 41598_2018_25357_MOESM4_ESM.xlsx-Pathway_database-Unnamed_1499
Caption: we queried the induced DE genes in the MSigDB database32. Nine of the top 1**5**  Supplementary table 5
Genes (5): PPP1R7 RAMP2 TNFRSF1A STOM TGFBRAP1

Column: 41598_2018_25357_MOESM4_ESM.xlsx-Pathway_database-Unnamed_1500
Caption: we queried the induced DE genes in the MSigDB database32. Nine of the top 1**5**  Supplementary table 5
Genes (5): TNFSF13 STT3A THRAP3 PPP1R9B RAMP3

Column: 41598_2018_25357_MOESM4_ESM.xlsx-Pathway_database-Unnamed_1501
Caption: we queried the induced DE genes in the MSigDB database32. Nine of the top 1**5**  Supplementary table 5
Genes (5): PPP2CA STT3B THY1 RANBP2 TNK1

Column: 41598_2018_25357_MOESM4_ESM.xlsx-Pathway_database-Unnamed_1502
Caption: we queried the induced DE genes in the MSigDB database32. Nine of the top 1**5**  Supplementary table 5
Genes (5): MYO18A STX10 RANGAP1 TNK2 PPP2R1A

Column: 41598_2018_25357_MOESM4_ESM.xlsx-Pathway_database-Unnamed_1503
Caption: we queried the induced DE genes in the MSigDB database32. Nine of the top 1**5**  Supplementary table 5
Genes (5): STX12 RAPGEF6 TNKS PPP2R5A TICAM1

Column: 41598_2018_25357_MOESM4_ESM.xlsx-Pathway_database-Unnamed_1504
Caption: we queried the induced DE genes in the MSigDB database32. Nine of the top 1**5**  Supplementary table 5
Genes (5): TICAM2 RARRES1 TNP1 PPP2R5B STX16

Column: 41598_2018_25357_MOESM4_ESM.xlsx-Pathway_database-Unnamed_1505
Caption: we queried the induced DE genes in the MSigDB database32. Nine of the top 1**5**  Supplementary table 5
Genes (5): PPP2R5E TIE1 RASA3 STX1B TOP2A

Column: 41598_2018_25357_MOESM4_ESM.xlsx-Pathway_database-Unnamed_1506
Caption: we queried the induced DE genes in the MSigDB database32. Nine of the top 1**5**  Supplementary table 5
Genes (5): TP53 RASGRP4 TLE1 PPP4R2 STX2

Column: 41598_2018_25357_MOESM4_ESM.xlsx-Pathway_database-Unnamed_1507
Caption: we queried the induced DE genes in the MSigDB database32. Nine of the top 1**5**  Supplementary table 5
Genes (5): TP53RK PPP6C RASSF9 STX3 TLE2

Column: 41598_2018_25357_MOESM4_ESM.xlsx-Pathway_database-Unnamed_1508
Caption: we queried the induced DE genes in the MSigDB database32. Nine of the top 1**5**  Supplementary table 5
Genes (5): TP63 STX4 PPT1 RCE1 TLE3

Column: 41598_2018_25357_MOESM4_ESM.xlsx-Pathway_database-Unnamed_1509
Caption: we queried the induced DE genes in the MSigDB database32. Nine of the top 1**5**  Supplementary table 5
Genes (5): PRDX2 TP73 STX5 RDH8 TLK1

Column: 41598_2018_25357_MOESM4_ESM.xlsx-Pathway_database-Unnamed_1510
Caption: we queried the induced DE genes in the MSigDB database32. Nine of the top 1**5**  Supplementary table 5
Genes (5): TLK2 PRDX3 RER1 TPD52L1 STX8

Column: 41598_2018_25357_MOESM4_ESM.xlsx-Pathway_database-Unnamed_1511
Caption: we queried the induced DE genes in the MSigDB database32. Nine of the top 1**5**  Supplementary table 5
Genes (5): SUMO1 PRDX5 TLR1 TPST1 RETSAT

Column: 41598_2018_25357_MOESM4_ESM.xlsx-Pathway_database-Unnamed_1512
Caption: we queried the induced DE genes in the MSigDB database32. Nine of the top 1**5**  Supplementary table 5
Genes (5): TLR2 SURF1 RGMB TPST2 PRELID1

Column: 41598_2018_25357_MOESM4_ESM.xlsx-Pathway_database-Unnamed_1513
Caption: we queried the induced DE genes in the MSigDB database32. Nine of the top 1**5**  Supplementary table 5
Genes (5): RGR TLR3 SYK TPTE PREP

Column: 41598_2018_25357_MOESM4_ESM.xlsx-Pathway_database-Unnamed_1514
Caption: we queried the induced DE genes in the MSigDB database32. Nine of the top 1**5**  Supplementary table 5
Genes (5): RGS1 PREX1 TRA2A SYNE1 TLR4

Column: 41598_2018_25357_MOESM4_ESM.xlsx-Pathway_database-Unnamed_1515
Caption: we queried the induced DE genes in the MSigDB database32. Nine of the top 1**5**  Supplementary table 5
Genes (5): RGS19 TLR6 PRICKLE1 TRA2B SYNGR1

Column: 41598_2018_25357_MOESM4_ESM.xlsx-Pathway_database-Unnamed_1516
Caption: we queried the induced DE genes in the MSigDB database32. Nine of the top 1**5**  Supplementary table 5
Genes (5): TMED1 SYNGR2 TRAF6 RHAG PRICKLE2

Column: 41598_2018_25357_MOESM4_ESM.xlsx-Pathway_database-Unnamed_1517
Caption: we queried the induced DE genes in the MSigDB database32. Nine of the top 1**5**  Supplementary table 5
Genes (5): TMED4 SYNGR3 PRKAR2A RHBDL1 TRAF7

Column: 41598_2018_25357_MOESM4_ESM.xlsx-Pathway_database-Unnamed_1518
Caption: we queried the induced DE genes in the MSigDB database32. Nine of the top 1**5**  Supplementary table 5
Genes (5): SYNRG TMEM101 RHBG PRKCB TRAK1

Column: 41598_2018_25357_MOESM4_ESM.xlsx-Pathway_database-Unnamed_1519
Caption: we queried the induced DE genes in the MSigDB database32. Nine of the top 1**5**  Supplementary table 5
Genes (5): TRAPPC2 RHCE TMEM11 PRKCD SYPL1

Column: 41598_2018_25357_MOESM4_ESM.xlsx-Pathway_database-Unnamed_1520
Caption: we queried the induced DE genes in the MSigDB database32. Nine of the top 1**5**  Supplementary table 5
Genes (5): SYTL1 TRERF1 PRKCI RHCG TMEM9B

Column: 41598_2018_25357_MOESM4_ESM.xlsx-Pathway_database-Unnamed_1521
Caption: we queried the induced DE genes in the MSigDB database32. Nine of the top 1**5**  Supplementary table 5
Genes (5): RHD TREX2 TNF PRKCZ SYTL2

Column: 41598_2018_25357_MOESM4_ESM.xlsx-Pathway_database-Unnamed_1522
Caption: we queried the induced DE genes in the MSigDB database32. Nine of the top 1**5**  Supplementary table 5
Genes (5): TNFAIP3 TRIB1 PRKD1 RHO SYTL4

Column: 41598_2018_25357_MOESM4_ESM.xlsx-Pathway_database-Unnamed_1523
Caption: we queried the induced DE genes in the MSigDB database32. Nine of the top 1**5**  Supplementary table 5
Genes (5): PRKRA TRIB2 TNFAIP6 TAAR5 RHOB

Column: 41598_2018_25357_MOESM4_ESM.xlsx-Pathway_database-Unnamed_1524
Caption: we queried the induced DE genes in the MSigDB database32. Nine of the top 1**5**  Supplementary table 5
Genes (5): RHOT1 TRIM22 TACR1 TNFRSF10A PRMT1

Column: 41598_2018_25357_MOESM4_ESM.xlsx-Pathway_database-Unnamed_1525
Caption: we queried the induced DE genes in the MSigDB database32. Nine of the top 1**5**  Supplementary table 5
Genes (5): TNFRSF10B TRIM23 RHOT2 TACR2 PRMT7

Column: 41598_2018_25357_MOESM4_ESM.xlsx-Pathway_database-Unnamed_1526
Caption: we queried the induced DE genes in the MSigDB database32. Nine of the top 1**5**  Supplementary table 5
Genes (5): TRIM24 TNFRSF10C PRNP RIC8B TACR3

Column: 41598_2018_25357_MOESM4_ESM.xlsx-Pathway_database-Unnamed_1527
Caption: we queried the induced DE genes in the MSigDB database32. Nine of the top 1**5**  Supplementary table 5
Genes (5): TNFRSF10D TRIM27 PLPBP TACSTD2 RIMS1

Column: 41598_2018_25357_MOESM4_ESM.xlsx-Pathway_database-Unnamed_1528
Caption: we queried the induced DE genes in the MSigDB database32. Nine of the top 1**5**  Supplementary table 5
Genes (5): TRIM28 TNFRSF11A TAMM41 PRSS21 RIN1

Column: 41598_2018_25357_MOESM4_ESM.xlsx-Pathway_database-Unnamed_1529
Caption: we queried the induced DE genes in the MSigDB database32. Nine of the top 1**5**  Supplementary table 5
Genes (5): RIT1 TAPBP TNFRSF11B TRIM29 PRSS36

Column: 41598_2018_25357_MOESM4_ESM.xlsx-Pathway_database-Unnamed_1530
Caption: we queried the induced DE genes in the MSigDB database32. Nine of the top 1**5**  Supplementary table 5
Genes (5): TNFRSF13B RIT2 TRIP11 PSEN1 TAPT1

Column: 41598_2018_25357_MOESM4_ESM.xlsx-Pathway_database-Unnamed_1531
Caption: we queried the induced DE genes in the MSigDB database32. Nine of the top 1**5**  Supplementary table 5
Genes (5): TAS2R16 RND1 TNFRSF14 PSEN2 TRIP13

Column: 41598_2018_25357_MOESM4_ESM.xlsx-Pathway_database-Unnamed_1532
Caption: we queried the induced DE genes in the MSigDB database32. Nine of the top 1**5**  Supplementary table 5
Genes (5): RNF139 TBXA2R PSENEN TNFRSF17 TRIP4

Column: 41598_2018_25357_MOESM4_ESM.xlsx-Pathway_database-Unnamed_1533
Caption: we queried the induced DE genes in the MSigDB database32. Nine of the top 1**5**  Supplementary table 5
Genes (5): RNF144B TCIRG1 TNFRSF18 TRNAU1AP PSMA3

Column: 41598_2018_25357_MOESM4_ESM.xlsx-Pathway_database-Unnamed_1534
Caption: we queried the induced DE genes in the MSigDB database32. Nine of the top 1**5**  Supplementary table 5
Genes (5): CRIPTO PSMC2 TRNT1 TNFRSF1A RNPEP

Column: 41598_2018_25357_MOESM4_ESM.xlsx-Pathway_database-Unnamed_1535
Caption: we queried the induced DE genes in the MSigDB database32. Nine of the top 1**5**  Supplementary table 5
Genes (5): RO60 TNFRSF25 PSMC5 TEK ROBO1

Column: 41598_2018_25357_MOESM4_ESM.xlsx-Pathway_database-Unnamed_1536
Caption: we queried the induced DE genes in the MSigDB database32. Nine of the top 1**5**  Supplementary table 5
Genes (5): TFRC ROBO4 TNFRSF8 PSME1 TRPS1

Column: 41598_2018_25357_MOESM4_ESM.xlsx-Pathway_database-Unnamed_1537
Caption: we queried the induced DE genes in the MSigDB database32. Nine of the top 1**5**  Supplementary table 5
Genes (5): ROM1 TSC1 TNFSF10 PTEN TGFBR1

Column: 41598_2018_25357_MOESM4_ESM.xlsx-Pathway_database-Unnamed_1538
Caption: we queried the induced DE genes in the MSigDB database32. Nine of the top 1**5**  Supplementary table 5
Genes (5): TSC22D1 TGFBR2 PTF1A ROR1 TNFSF12

Column: 41598_2018_25357_MOESM4_ESM.xlsx-Pathway_database-Unnamed_1539
Caption: we queried the induced DE genes in the MSigDB database32. Nine of the top 1**5**  Supplementary table 5
Genes (5): TSC22D3 PTGDS TNFSF13 ROR2 TGFBR3

Column: 41598_2018_25357_MOESM4_ESM.xlsx-Pathway_database-Unnamed_1540
Caption: we queried the induced DE genes in the MSigDB database32. Nine of the top 1**5**  Supplementary table 5
Genes (5): PTGES2 ROS1 TSFM TGM1 TNFSF13B

Column: 41598_2018_25357_MOESM4_ESM.xlsx-Pathway_database-Unnamed_1541
Caption: we queried the induced DE genes in the MSigDB database32. Nine of the top 1**5**  Supplementary table 5
Genes (5): RPN1 TGM3 TSG101 PTGS1 TNFSF14

Column: 41598_2018_25357_MOESM4_ESM.xlsx-Pathway_database-Unnamed_1542
Caption: we queried the induced DE genes in the MSigDB database32. Nine of the top 1**5**  Supplementary table 5
Genes (5): PTGS2 THBD RPN2 TNFSF15 TSN

Column: 41598_2018_25357_MOESM4_ESM.xlsx-Pathway_database-Unnamed_1543
Caption: we queried the induced DE genes in the MSigDB database32. Nine of the top 1**5**  Supplementary table 5
Genes (5): TNFSF18 TSPAN7 THY1 PTH1R RRH

Column: 41598_2018_25357_MOESM4_ESM.xlsx-Pathway_database-Unnamed_1544
Caption: we queried the induced DE genes in the MSigDB database32. Nine of the top 1**5**  Supplementary table 5
Genes (5): RTN1 TSPAN8 PTHLH TNFSF4 TIE1

Column: 41598_2018_25357_MOESM4_ESM.xlsx-Pathway_database-Unnamed_1545
Caption: we queried the induced DE genes in the MSigDB database32. Nine of the top 1**5**  Supplementary table 5
Genes (5): TSPYL2 TNFSF8 PTK2B TIMM10 RTN4

Column: 41598_2018_25357_MOESM4_ESM.xlsx-Pathway_database-Unnamed_1547
Caption: we queried the induced DE genes in the MSigDB database32. Nine of the top 1**5**  Supplementary table 5
Genes (5): TNIK RTN4RL2 TSSK2 PTPN12 TIMM17A

Column: 41598_2018_25357_MOESM4_ESM.xlsx-Pathway_database-Unnamed_1548
Caption: we queried the induced DE genes in the MSigDB database32. Nine of the top 1**5**  Supplementary table 5
Genes (5): TNK2 TIMM17B PTPN4 RXFP3 TSSK3

Column: 41598_2018_25357_MOESM4_ESM.xlsx-Pathway_database-Unnamed_1549
Caption: we queried the induced DE genes in the MSigDB database32. Nine of the top 1**5**  Supplementary table 5
Genes (5): RYK TIMM23 TSSK4 PTPN7 TOP2A

Column: 41598_2018_25357_MOESM4_ESM.xlsx-Pathway_database-Unnamed_1550
Caption: we queried the induced DE genes in the MSigDB database32. Nine of the top 1**5**  Supplementary table 5
Genes (5): CAVIN1 TIMM50 RYR1 TSSK6 TP53

Column: 41598_2018_25357_MOESM4_ESM.xlsx-Pathway_database-Unnamed_1551
Caption: we queried the induced DE genes in the MSigDB database32. Nine of the top 1**5**  Supplementary table 5
Genes (5): PTS TIMM8B TTF2 RYR2 TP53BP2

Column: 41598_2018_25357_MOESM4_ESM.xlsx-Pathway_database-Unnamed_1552
Caption: we queried the induced DE genes in the MSigDB database32. Nine of the top 1**5**  Supplementary table 5
Genes (5): TIMM9 TP63 PTTG1 TTN S1PR1

Column: 41598_2018_25357_MOESM4_ESM.xlsx-Pathway_database-Unnamed_1553
Caption: we queried the induced DE genes in the MSigDB database32. Nine of the top 1**5**  Supplementary table 5
Genes (5): TJP1 S1PR3 TUFM TP73 PTTG1IP

Column: 41598_2018_25357_MOESM4_ESM.xlsx-Pathway_database-Unnamed_1554
Caption: we queried the induced DE genes in the MSigDB database32. Nine of the top 1**5**  Supplementary table 5
Genes (5): TLR1 TUSC3 TPD52L1 PVR S1PR4

Column: 41598_2018_25357_MOESM4_ESM.xlsx-Pathway_database-Unnamed_1555
Caption: we queried the induced DE genes in the MSigDB database32. Nine of the top 1**5**  Supplementary table 5
Genes (5): TWF1 PXK TPTE SBF1 TLR2

Column: 41598_2018_25357_MOESM4_ESM.xlsx-Pathway_database-Unnamed_1556
Caption: we queried the induced DE genes in the MSigDB database32. Nine of the top 1**5**  Supplementary table 5
Genes (5): TWIST1 SBF2 TLR3 PXMP4 TRADD

Column: 41598_2018_25357_MOESM4_ESM.xlsx-Pathway_database-Unnamed_1557
Caption: we queried the induced DE genes in the MSigDB database32. Nine of the top 1**5**  Supplementary table 5
Genes (5): SCARB1 TWIST2 TLR4 PYCARD TRAF2

Column: 41598_2018_25357_MOESM4_ESM.xlsx-Pathway_database-Unnamed_1558
Caption: we queried the induced DE genes in the MSigDB database32. Nine of the top 1**5**  Supplementary table 5
Genes (5): PYDC1 SCARB2 TRAF3 TXK TLR6

Column: 41598_2018_25357_MOESM4_ESM.xlsx-Pathway_database-Unnamed_1559
Caption: we queried the induced DE genes in the MSigDB database32. Nine of the top 1**5**  Supplementary table 5
Genes (5): TXNL4A TRAF3IP2 SCARF1 QDPR TM4SF1

Column: 41598_2018_25357_MOESM4_ESM.xlsx-Pathway_database-Unnamed_1560
Caption: we queried the induced DE genes in the MSigDB database32. Nine of the top 1**5**  Supplementary table 5
Genes (5): SCN2B TRAF4 TYK2 TM4SF4 QSOX1

Column: 41598_2018_25357_MOESM4_ESM.xlsx-Pathway_database-Unnamed_1561
Caption: we queried the induced DE genes in the MSigDB database32. Nine of the top 1**5**  Supplementary table 5
Genes (5): TRAF5 TM4SF5 TYMP RAB11A SCN3B

Column: 41598_2018_25357_MOESM4_ESM.xlsx-Pathway_database-Unnamed_1562
Caption: we queried the induced DE genes in the MSigDB database32. Nine of the top 1**5**  Supplementary table 5
Genes (5): TRAF6 TM7SF2 U2AF1 SCN4B RAB11FIP5

Column: 41598_2018_25357_MOESM4_ESM.xlsx-Pathway_database-Unnamed_1563
Caption: we queried the induced DE genes in the MSigDB database32. Nine of the top 1**5**  Supplementary table 5
Genes (5): RAB14 UBA3 TRAF7 TM9SF1 SCN8A

Column: 41598_2018_25357_MOESM4_ESM.xlsx-Pathway_database-Unnamed_1564
Caption: we queried the induced DE genes in the MSigDB database32. Nine of the top 1**5**  Supplementary table 5
Genes (5): SCNN1G TRAIP TM9SF2 RAB1B UBA52

Column: 41598_2018_25357_MOESM4_ESM.xlsx-Pathway_database-Unnamed_1565
Caption: we queried the induced DE genes in the MSigDB database32. Nine of the top 1**5**  Supplementary table 5
Genes (5): RAB21 SCRN1 TMBIM6 UBB TRAT1

Column: 41598_2018_25357_MOESM4_ESM.xlsx-Pathway_database-Unnamed_1566
Caption: we queried the induced DE genes in the MSigDB database32. Nine of the top 1**5**  Supplementary table 5
Genes (5): TMED10 UBE2A TREM1 SCTR RAB22A

Column: 41598_2018_25357_MOESM4_ESM.xlsx-Pathway_database-Unnamed_1567
Caption: we queried the induced DE genes in the MSigDB database32. Nine of the top 1**5**  Supplementary table 5
Genes (5): UBE2B RAB27A SCUBE1 TMED2 TRH

Column: 41598_2018_25357_MOESM4_ESM.xlsx-Pathway_database-Unnamed_1568
Caption: we queried the induced DE genes in the MSigDB database32. Nine of the top 1**5**  Supplementary table 5
Genes (5): SDC1 TRHDE TMEM11 RAB30 UBE2C

Column: 41598_2018_25357_MOESM4_ESM.xlsx-Pathway_database-Unnamed_1569
Caption: we queried the induced DE genes in the MSigDB database32. Nine of the top 1**5**  Supplementary table 5
Genes (5): UBE2D1 RAB35 SDCBP CEMIP2 TRHR

Column: 41598_2018_25357_MOESM4_ESM.xlsx-Pathway_database-Unnamed_1570
Caption: we queried the induced DE genes in the MSigDB database32. Nine of the top 1**5**  Supplementary table 5
Genes (5): UBE2D2 NDC1 SDHA RAB36 TRIAP1

Column: 41598_2018_25357_MOESM4_ESM.xlsx-Pathway_database-Unnamed_1571
Caption: we queried the induced DE genes in the MSigDB database32. Nine of the top 1**5**  Supplementary table 5
Genes (5): TRIM13 SDHC RXYLT1 RAB37 UBE2D3

Column: 41598_2018_25357_MOESM4_ESM.xlsx-Pathway_database-Unnamed_1572
Caption: we queried the induced DE genes in the MSigDB database32. Nine of the top 1**5**  Supplementary table 5
Genes (5): UBE2E1 TRIM38 SDHD RAB3A TMEM59L

Column: 41598_2018_25357_MOESM4_ESM.xlsx-Pathway_database-Unnamed_1573
Caption: we queried the induced DE genes in the MSigDB database32. Nine of the top 1**5**  Supplementary table 5
Genes (5): SEC14L1 UBE2E2 TMPRSS11D RAB3IP TRIO

Column: 41598_2018_25357_MOESM4_ESM.xlsx-Pathway_database-Unnamed_1574
Caption: we queried the induced DE genes in the MSigDB database32. Nine of the top 1**5**  Supplementary table 5
Genes (5): RAB5B SEC22A TRIP10 UBE2G1 TMPRSS11E

Column: 41598_2018_25357_MOESM4_ESM.xlsx-Pathway_database-Unnamed_1575
Caption: we queried the induced DE genes in the MSigDB database32. Nine of the top 1**5**  Supplementary table 5
Genes (5): UBE2G2 SEC22C TRIP6 RAB6A TMPRSS2

Column: 41598_2018_25357_MOESM4_ESM.xlsx-Pathway_database-Unnamed_1576
Caption: we queried the induced DE genes in the MSigDB database32. Nine of the top 1**5**  Supplementary table 5
Genes (5): SEC23B UBE2H TMPRSS3 RAB7A TRPV1

Column: 41598_2018_25357_MOESM4_ESM.xlsx-Pathway_database-Unnamed_1577
Caption: we queried the induced DE genes in the MSigDB database32. Nine of the top 1**5**  Supplementary table 5
Genes (5): TRPV4 RAB9A TMPRSS6 UBE2I SEC24B

Column: 41598_2018_25357_MOESM4_ESM.xlsx-Pathway_database-Unnamed_1578
Caption: we queried the induced DE genes in the MSigDB database32. Nine of the top 1**5**  Supplementary table 5
Genes (5): SEC62 RABEP1 TRRAP TMX1 UBE2K

Column: 41598_2018_25357_MOESM4_ESM.xlsx-Pathway_database-Unnamed_1579
Caption: we queried the induced DE genes in the MSigDB database32. Nine of the top 1**5**  Supplementary table 5
Genes (5): UBE2L3 TSC1 TNFRSF10C SECTM1 RABEPK

Column: 41598_2018_25357_MOESM4_ESM.xlsx-Pathway_database-Unnamed_1580
Caption: we queried the induced DE genes in the MSigDB database32. Nine of the top 1**5**  Supplementary table 5
Genes (5): SELE TNFRSF13B RABGAP1 UBE2N TSHB

Column: 41598_2018_25357_MOESM4_ESM.xlsx-Pathway_database-Unnamed_1581
Caption: we queried the induced DE genes in the MSigDB database32. Nine of the top 1**5**  Supplementary table 5
Genes (5): TNFRSF17 RAE1 TSHR UBE2V1 SELL

Column: 41598_2018_25357_MOESM4_ESM.xlsx-Pathway_database-Unnamed_1582
Caption: we queried the induced DE genes in the MSigDB database32. Nine of the top 1**5**  Supplementary table 5
Genes (5): UBE2V2 RAF1 TNFRSF1A SELP TSPAN6

Column: 41598_2018_25357_MOESM4_ESM.xlsx-Pathway_database-Unnamed_1583
Caption: we queried the induced DE genes in the MSigDB database32. Nine of the top 1**5**  Supplementary table 5
Genes (5): UBE3A TNFRSF25 RAMP2 SELPLG TXN

Column: 41598_2018_25357_MOESM4_ESM.xlsx-Pathway_database-Unnamed_1584
Caption: we queried the induced DE genes in the MSigDB database32. Nine of the top 1**5**  Supplementary table 5
Genes (5): TXNL1 UBE3C SELENOS RAMP3 TNFRSF4

Column: 41598_2018_25357_MOESM4_ESM.xlsx-Pathway_database-Unnamed_1585
Caption: we queried the induced DE genes in the MSigDB database32. Nine of the top 1**5**  Supplementary table 5
Genes (5): RAN UBE4A TYRO3 SEMA4F TNFRSF9

Column: 41598_2018_25357_MOESM4_ESM.xlsx-Pathway_database-Unnamed_1586
Caption: we queried the induced DE genes in the MSigDB database32. Nine of the top 1**5**  Supplementary table 5
Genes (5): RANBP1 SENP2 UBE4B TNFSF10 TYROBP

Column: 41598_2018_25357_MOESM4_ESM.xlsx-Pathway_database-Unnamed_1588
Caption: we queried the induced DE genes in the MSigDB database32. Nine of the top 1**5**  Supplementary table 5
Genes (5): UBN1 RAP1GAP TNFSF15 UBE2V1 SERINC1

Column: 41598_2018_25357_MOESM4_ESM.xlsx-Pathway_database-Unnamed_1589
Caption: we queried the induced DE genes in the MSigDB database32. Nine of the top 1**5**  Supplementary table 5
Genes (5): SERINC3 UBP1 TNFSF4 RARS1 UBR5

Column: 41598_2018_25357_MOESM4_ESM.xlsx-Pathway_database-Unnamed_1590
Caption: we queried the induced DE genes in the MSigDB database32. Nine of the top 1**5**  Supplementary table 5
Genes (5): RASSF9 TNFSF8 SERPINA5 UCN UBQLN3

Column: 41598_2018_25357_MOESM4_ESM.xlsx-Pathway_database-Unnamed_1591
Caption: we queried the induced DE genes in the MSigDB database32. Nine of the top 1**5**  Supplementary table 5
Genes (5): SGCA UBR3 ULK1 TOMM22 RBFOX1

Column: 41598_2018_25357_MOESM4_ESM.xlsx-Pathway_database-Unnamed_1592
Caption: we queried the induced DE genes in the MSigDB database32. Nine of the top 1**5**  Supplementary table 5
Genes (5): UBR5 UTP11 TOMM34 RBM45 SGCB

Column: 41598_2018_25357_MOESM4_ESM.xlsx-Pathway_database-Unnamed_1593
Caption: we queried the induced DE genes in the MSigDB database32. Nine of the top 1**5**  Supplementary table 5
Genes (5): UBTF UTS2R TPBG SGCD RCBTB1

Column: 41598_2018_25357_MOESM4_ESM.xlsx-Pathway_database-Unnamed_1594
Caption: we queried the induced DE genes in the MSigDB database32. Nine of the top 1**5**  Supplementary table 5
Genes (5): RCHY1 TPO VAPA UCHL1 SGCE

Column: 41598_2018_25357_MOESM4_ESM.xlsx-Pathway_database-Unnamed_1595
Caption: we queried the induced DE genes in the MSigDB database32. Nine of the top 1**5**  Supplementary table 5
Genes (5): SGCG RCN1 VAPB UFD1 TPR

Column: 41598_2018_25357_MOESM4_ESM.xlsx-Pathway_database-Unnamed_1596
Caption: we queried the induced DE genes in the MSigDB database32. Nine of the top 1**5**  Supplementary table 5
Genes (5): RCN2 SGMS1 VAV3 TPRA1 UHMK1

Column: 41598_2018_25357_MOESM4_ESM.xlsx-Pathway_database-Unnamed_1597
Caption: we queried the induced DE genes in the MSigDB database32. Nine of the top 1**5**  Supplementary table 5
Genes (5): UHRF1 SGMS2 VCP TPSG1 RDH14

Column: 41598_2018_25357_MOESM4_ESM.xlsx-Pathway_database-Unnamed_1598
Caption: we queried the induced DE genes in the MSigDB database32. Nine of the top 1**5**  Supplementary table 5
Genes (5): SH2B2 TPTE UHRF2 REEP1 VDAC1

Column: 41598_2018_25357_MOESM4_ESM.xlsx-Pathway_database-Unnamed_1599
Caption: we queried the induced DE genes in the MSigDB database32. Nine of the top 1**5**  Supplementary table 5
Genes (5): SHC1 TRAM1 VDR REG3A ULK1

Column: 41598_2018_25357_MOESM4_ESM.xlsx-Pathway_database-Unnamed_1600
Caption: we queried the induced DE genes in the MSigDB database32. Nine of the top 1**5**  Supplementary table 5
Genes (5): UNG TRAPPC10 VEGFA SHH RELA

Column: 41598_2018_25357_MOESM4_ESM.xlsx-Pathway_database-Unnamed_1601
Caption: we queried the induced DE genes in the MSigDB database32. Nine of the top 1**5**  Supplementary table 5
Genes (5): VEGFB SHROOM2 TRAT1 UPF1 RER1
